Source: Rummagene, which extracts columns of genes from supplementary tables. Genes are given as human symbols even where the study used another organism, and not in the table's order.

Genes (8): ATP5F1B, MTRF1, NADK2, NRF1, POLRMT, RHEB, TFAM, TFB2M
Column: pgpm-14-27.nxml--Gene_Symbol
Caption: explain the low embryo quality and pregnancy rate in the PCOS group than control (**Table 3**)  Significantly Dysregulated Mitochondrial Genes with the Observed Fold Change with q-value ≤0.05 in PCOS Oocytes Compared to Control (GSE5850)ATP5BNADK2RHEBNRF1TFAMPOLRMTTFB2MMTRF1

Paper: PMC7810675
